Paper: PMC8306781
Gene lists read by software from the paper's tables and supplementary files (Rummagene). Names were converted to human gene symbols, whatever the organism studied; row order is not kept.

Column: ijms-22-07694.nxml--Unnamed_0
Caption: of these particular DEGs to be closely aligned; some of these are listed in **Table 2**  Overlapping DEG profiles between GM-4-53 and paclitaxel. The data represent fold change for genes meeting the selection criteria = FC > 2 or < −2, p-value < 0.05, and FDR p-value < 0.05SymbolAREGARHGAP11AARHGAP11BATP8A1CA12CDC20CDCA8CEP152CLDN12CSF1DDIASDUSP6EREGGAS2L3GBP2GDF15ID1ID3ID4KIF18BKLHL24KNSTRNLIPHLPAL2NAB2NEIL1NEK2NUF2PELO; ITGA1RAB27BRPS2SCLT1SHCBP1SKA3SLCO4C1SOX4TSPAN15
Genes (35): KIF18B RPS2 ID3 AREG ATP8A1 CEP152 ID1 CDC20 ARHGAP11B GBP2 SHCBP1 NEIL1 CSF1 KLHL24 EREG NAB2 NEK2 TSPAN15 CA12 ID4 CLDN12 NUF2 CDCA8 KNSTRN SLCO4C1 ARHGAP11A SOX4 DUSP6 DDIAS LIPH SCLT1 SKA3 RAB27B GAS2L3 GDF15
